Paper: PMC6078052
Source: Rummagene, which extracts columns of genes from supplementary tables. Genes are given as human symbols even where the study used another organism, and not in the table's order.

Column: mmc5.xlsx-Table_S10-Genes_targeted_in_clinical_use_or_trials; mmc5.xlsx-Table_S10-Unnamed_5
Caption: 18 of which were downregulated in TP53-mutated GCs versus TP53-wildtype GCs in both datasets (**Supplementary Table S13**)  Table S13Comparisons of expression levels of the genes targeted by immunotherapy agents in clinical use or trials or in preclinical development between TP53-mutated and TP53-wildtyped GCs
Genes (38): ADK BTLA CCL2 CD200 CD27 CD274 CD276 CD40 CD47 CD96 CSF1R CSF2 CTLA4 HAVCR2 HHLA2 IDO1 IL15 IL2 IL21 KIR3DL1 KLRC1 LAG3 NCR3LG1 NT5E PDCD1 SIRPA STING1 TEK TIGIT TLR3 TLR7 TLR9 TNFRSF18 TNFRSF4 TNFRSF9 VEGFA VSIR VTCN1

Column: mmc1.xlsx-Table_S1-Unnamed_1; mmc3.xlsx-Immune_cell_types-Unnamed_1
Caption: Table S1. Comparison of expression levels of the immune cell types and functional marker genes and gene-sets between two classes of samplesTable S2. Comparison of expression levels of the TILs genes and gene-set between two classes of samplesTable S3. Comparison of expression levels of the Treg and immune checkpoint genes and gene-set between two classes of samplesTable S4. Comparison of expression levels of the cytokine and cytokine receptor genes and gene-set between two classes of samplesTable S5. Comparison of expression levels of the CTA genes and gene-set between two classes of samplesTable S6. Comparison of expression levels of the HLA genes and gene-set between two classes of samplesTable S7. Comparison of expression levels of the proinflammatory genes and gene-set between two classes of samplesTable S8. Comparison of expression levels of the PI genes and gene-set between two classes of samples
Genes (97): AHR B2M BACH2 BANK1 BLK BTLA CD160 CD2 CD226 CD244 CD27 CD274 CD28 CD40 CD40LG CD58 CD68 CD70 CD79A CD79B CD8A CLEC4C CLEC5A CTLA4 CXCR3 CYBB DDX4 EVI2B FCRL1 FCRL3 FOXP3 FUCA1 GPNMB GPR146 GPR15 GZMA GZMB HAVCR2 HLA-A HS3ST2 HSD17B11 HVCN1 ICOS ICOSLG IFIT1 IFIT2 IFIT3 IL32 IL3RA IL4 IL5 IRF7 IRF8 ISG20 KDM6B KLRC1 KLRF1 LAG3 LAIR1 LGALS9 LGMN LILRA4 MEGF9 MMP9 MNDA MX1 MX2 NECTIN3 NLRP12 PADI4 PDCD1LG2 PHEX PLD4 PRF1 PTCRA RALGPS2 RSAD2 SELL SELP SLAMF1 TAP1 TIGIT TM4SF19 TNFRSF18 TNFRSF25 TNFRSF4 TNFRSF8 TNFRSF9 TNFSF10 TNFSF14 TNFSF15 TNFSF18 TNFSF4 TNFSF8 TNFSF9 TRANK1 VSIR

Column: mmc1.xlsx-Table_S1-Unnamed_6; mmc1.xlsx-Table_S1-Unnamed_11; mmc3.xlsx-Immune_cell_types-Unnamed_6
Genes (96): AHR B2M BACH2 BANK1 BLK BTLA CD160 CD2 CD226 CD244 CD27 CD274 CD28 CD40 CD40LG CD58 CD68 CD70 CD79A CD79B CD8A CLEC4C CLEC5A CTLA4 CXCR3 CYBB DDX4 EVI2B FCRL1 FCRL3 FOXP3 FUCA1 GPNMB GPR146 GPR15 GZMA GZMB HAVCR2 HLA-A HS3ST2 HSD17B11 HVCN1 ICOS ICOSLG IFIT1 IFIT2 IFIT3 IL32 IL3RA IL4 IL5 IRF7 IRF8 ISG20 KDM6B KLRC1 KLRF1 LAG3 LAIR1 LGALS9 LGMN LILRA4 MEGF9 MMP9 MNDA MX1 MX2 NECTIN3 NLRP12 PADI4 PDCD1LG2 PHEX PLD4 PRF1 PTCRA RALGPS2 RSAD2 SELL SELP SLAMF1 TAP1 TIGIT TNFRSF18 TNFRSF25 TNFRSF4 TNFRSF8 TNFRSF9 TNFSF10 TNFSF14 TNFSF15 TNFSF18 TNFSF4 TNFSF8 TNFSF9 TRANK1 VSIR

Column: mmc1.xlsx-Table_S2-Tumor-infiltrating_lymphocytes_genes; mmc3.xlsx-TILs-TILs_genes
Genes (118): ACAP1 ARHGAP15 ARHGAP25 ARHGAP30 ARHGAP9 CCL5 CCR2 CCR7 CD2 CD247 CD27 CD28 CD38 CD3D CD3E CD3G CD40 CD48 CD52 CD53 CD6 CD79A CD86 CD8A CFH CFHR1 CLEC2D CORO1A CSF2RB CST7 CYBB DOCK11 DOCK2 DOK2 EVI2B F5 FCRL3 FCRL5 FYB1 GIMAP4 GIMAP5 GIMAP6 GIMAP7 GLYR1 GPR171 GPR18 GPSM3 GZMK HCLS1 HCST ICOS IFFO1 IKZF1 IL10RA IL16 IL2RB IL2RG IL7R INPP5D IRF4 ITGA4 ITK ITM2C KLHL6 KLRD1 KLRK1 LAT LAX1 LCK LCP2 LILRB1 LPXN LY9 MAL MFNG MPEG1 MS4A1 MS4A6A NCF4 NCKAP1L NLRC3 P2RY8 PAG1 PARVG PAX5 PIK3CD PLAC8 PLEK PRKCB PRKCQ PTPRC PTPRCAP PVRIG RIPOR2 SASH3 SELL SELPLG SEPTIN6 SH2D1A SIRPG SIT1 SLAMF1 SLAMF6 SPNS1 STAT4 STK10 TARP TBC1D10C TBX21 TCL1A THEMIS2 TIGIT TNFRSF4 TRAF3IP3 TRAT1 VAMP5 XCL1 XCL2

Column: mmc1.xlsx-Table_S2-Unnamed_5; mmc1.xlsx-Table_S2-Unnamed_10
Genes (117): ACAP1 ARHGAP15 ARHGAP25 ARHGAP30 ARHGAP9 CCL5 CCR2 CCR7 CD2 CD247 CD27 CD28 CD38 CD3D CD3E CD3G CD40 CD48 CD52 CD53 CD6 CD79A CD86 CD8A CFH CFHR1 CLEC2D CORO1A CSF2RB CST7 CYBB DOCK11 DOCK2 DOK2 EVI2B F5 FCRL3 FCRL5 FYB1 GIMAP4 GIMAP5 GIMAP6 GIMAP7 GLYR1 GPR171 GPR18 GPSM3 GZMK HCLS1 HCST ICOS IFFO1 IKZF1 IL10RA IL16 IL2RB IL2RG IL7R INPP5D IRF4 ITGA4 ITK ITM2C KLHL6 KLRD1 KLRK1 LAT LAX1 LCK LCP2 LILRB1 LPXN LY9 MAL MFNG MPEG1 MS4A1 MS4A6A NCF4 NCKAP1L NLRC3 P2RY8 PAG1 PARVG PAX5 PIK3CD PLAC8 PLEK PRKCB PRKCQ PTPRC PTPRCAP PVRIG RIPOR2 SASH3 SELL SELPLG SH2D1A SIRPG SIT1 SLAMF1 SLAMF6 SPNS1 STAT4 STK10 TARP TBC1D10C TBX21 TCL1A THEMIS2 TIGIT TNFRSF4 TRAF3IP3 TRAT1 VAMP5 XCL1 XCL2

Column: mmc1.xlsx-Table_S3-Treg_genes; mmc1.xlsx-Table_S3-Unnamed_5; mmc1.xlsx-Table_S3-Unnamed_10
Genes (111): ACP5 ACSL4 ADAT2 ADORA2A ADPRH AHCYL1 ANKRD10 BATF BCL2L1 BTLA BTNL2 CADM1 CASP1 CCR8 CD160 CD177 CD200 CD200R1 CD244 CD27 CD274 CD276 CD28 CD40 CD40LG CD44 CD48 CD70 CD80 CD86 CHRNA6 CHST2 CHST7 CSF1 CSF2RB CTLA4 CTSC ENTPD1 ERI1 ETV7 FKBP1A GCNT1 GRSF1 HAVCR2 HHLA2 HS3ST3B1 HSDL2 HTATIP2 ICOS ICOSLG IDO1 IDO2 IKZF2 IL12RB2 IL1R1 IL1R2 IL21R JAK1 KIR3DL1 KSR1 LAG3 LAIR1 LAPTM4B LAX1 LAYN LEPROT LGALS9 LIMA1 LTA LY75 MAGEH1 NAB1 NDFIP2 NETO2 NFAT5 NFE2L3 NPTN NRP1 PDCD1 PDCD1LG2 PTPRJ RNF145 RRAGB SLC35F2 SOCS2 SSH1 SSTR3 TFRC THADA TIGIT TMEM184C TMIGD2 TMPRSS6 TMT1A TNFRSF14 TNFRSF18 TNFRSF25 TNFRSF4 TNFRSF8 TNFRSF9 TNFSF14 TNFSF15 TNFSF18 TNFSF4 TNFSF9 TRAF3 VDR VSIR VTCN1 ZBTB38 ZNF282

Column: mmc1.xlsx-Table_S4-Cytokine_and_cytokine_receptor_genes; mmc3.xlsx-CCR-Cytokine_and_cytokine_receptor_genes
Genes (259): BMP1 BMP10 BMP15 BMP2 BMP2K BMP3 BMP4 BMP5 BMP6 BMP7 BMP8A BMP8B BMPER BMPR1A BMPR1B BMPR2 CCL1 CCL11 CCL13 CCL14 CCL15 CCL16 CCL17 CCL18 CCL19 CCL2 CCL20 CCL21 CCL22 CCL23 CCL24 CCL25 CCL26 CCL27 CCL28 CCL3 CCL3L1 CCL3L3 CCL4 CCL4L2 CCL5 CCL7 CCL8 CCR1 CCR10 CCR2 CCR3 CCR4 CCR5 CCR6 CCR7 CCR8 CCR9 CCRL2 CSF1 CSF1R CSF2 CSF2RA CSF2RB CSF3 CSF3R CX3CL1 CX3CR1 CXCL1 CXCL10 CXCL11 CXCL12 CXCL13 CXCL14 CXCL16 CXCL17 CXCL2 CXCL3 CXCL5 CXCL6 CXCL8 CXCL9 CXCR1 CXCR2 CXCR3 CXCR4 CXCR5 CXCR6 EPO EPOR HACL2 IFNA1 IFNA10 IFNA13 IFNA14 IFNA16 IFNA17 IFNA2 IFNA21 IFNA4 IFNA5 IFNA6 IFNA7 IFNA8 IFNAR1 IFNAR2 IFNB1 IFNE IFNG IFNGR1 IFNGR2 IFNK IFNL1 IFNL2 IFNL3 IFNLR1 IFNW1 IL10 IL10RA IL10RB IL11 IL11RA IL12A IL12B IL12RB1 IL12RB2 IL13 IL13RA1 IL13RA2 IL15 IL15RA IL16 IL17A IL17B IL17C IL17D IL17F IL17RA IL17RB IL17RC IL17RD IL17RE IL17REL IL18 IL18BP IL18R1 IL18RAP IL19 IL1A IL1B IL1R1 IL1R2 IL1RAP IL1RAPL1 IL1RAPL2 IL1RN IL2 IL20 IL20RA IL20RB IL21 IL21R IL22 IL22RA1 IL22RA2 IL23A IL23R IL24 IL25 IL26 IL27 IL27RA IL2RA IL2RB IL2RG IL3 IL31 IL31RA IL32 IL33 IL33R IL34 IL36A IL36B IL36G IL36R IL36RN IL37 IL38 IL3RA IL4 IL4I1 IL4R IL5 IL5RA IL6 IL6R IL6ST IL7 IL7R IL9 IL9R ILDR1 ILDR2 ILF2 ILF3 ILK ILKAP NOCT TGFA TGFB1 TGFB1I1 TGFB2 TGFB3 TGFBI TGFBR1 TGFBR2 TGFBR3 TGFBRAP1 TIPE1 TIPE2 TIPE3 TNF TNFAIP1 TNFAIP2 TNFAIP3 TNFAIP6 TNFAIP8 TNFRSF10A TNFRSF10B TNFRSF10C TNFRSF10D TNFRSF11A TNFRSF11B TNFRSF12A TNFRSF13B TNFRSF13C TNFRSF14 TNFRSF17 TNFRSF18 TNFRSF19 TNFRSF1A TNFRSF1B TNFRSF21 TNFRSF25 TNFRSF4 TNFRSF6B TNFRSF8 TNFRSF9 TNFSF10 TNFSF11 TNFSF12 TNFSF12-TNFSF13 TNFSF13 TNFSF13B TNFSF14 TNFSF15 TNFSF18 TNFSF4 TNFSF8 TNFSF9 TPO XCL1 XCL2

Column: mmc1.xlsx-Table_S4-Unnamed_5; mmc1.xlsx-Table_S4-Unnamed_10; mmc3.xlsx-CCR-Unnamed_5
Genes (256): BMP1 BMP10 BMP15 BMP2 BMP2K BMP3 BMP4 BMP5 BMP6 BMP7 BMP8A BMP8B BMPER BMPR1A BMPR1B BMPR2 CCL1 CCL11 CCL13 CCL14 CCL15 CCL16 CCL17 CCL18 CCL19 CCL2 CCL20 CCL21 CCL22 CCL23 CCL24 CCL25 CCL26 CCL27 CCL28 CCL3 CCL3L1 CCL3L3 CCL4 CCL5 CCL7 CCL8 CCR1 CCR10 CCR2 CCR3 CCR4 CCR5 CCR6 CCR7 CCR8 CCR9 CCRL2 CSF1 CSF1R CSF2 CSF2RA CSF2RB CSF3 CSF3R CX3CL1 CX3CR1 CXCL1 CXCL10 CXCL11 CXCL12 CXCL13 CXCL14 CXCL16 CXCL17 CXCL2 CXCL3 CXCL5 CXCL6 CXCL8 CXCL9 CXCR1 CXCR2 CXCR3 CXCR4 CXCR5 CXCR6 EPO EPOR HACL2 IFNA1 IFNA10 IFNA13 IFNA14 IFNA16 IFNA17 IFNA2 IFNA21 IFNA4 IFNA5 IFNA6 IFNA7 IFNA8 IFNAR1 IFNAR2 IFNB1 IFNE IFNG IFNGR1 IFNGR2 IFNK IFNL1 IFNL2 IFNL3 IFNLR1 IFNW1 IL10 IL10RA IL10RB IL11 IL11RA IL12A IL12B IL12RB1 IL12RB2 IL13 IL13RA1 IL13RA2 IL15 IL15RA IL16 IL17A IL17B IL17C IL17D IL17F IL17RA IL17RB IL17RC IL17RD IL17RE IL18 IL18BP IL18R1 IL18RAP IL19 IL1A IL1B IL1R1 IL1R2 IL1RAP IL1RAPL1 IL1RAPL2 IL1RN IL2 IL20 IL20RA IL20RB IL21 IL21R IL22 IL22RA1 IL22RA2 IL23A IL23R IL24 IL25 IL26 IL27 IL27RA IL2RA IL2RB IL2RG IL3 IL31RA IL32 IL33 IL33R IL34 IL36A IL36B IL36G IL36R IL36RN IL37 IL38 IL3RA IL4 IL4I1 IL4R IL5 IL5RA IL6 IL6R IL6ST IL7 IL7R IL9 IL9R ILDR1 ILDR2 ILF2 ILF3 ILK ILKAP NOCT TGFA TGFB1 TGFB1I1 TGFB2 TGFB3 TGFBI TGFBR1 TGFBR2 TGFBR3 TGFBRAP1 TIPE1 TIPE2 TIPE3 TNF TNFAIP1 TNFAIP2 TNFAIP3 TNFAIP6 TNFAIP8 TNFRSF10A TNFRSF10B TNFRSF10C TNFRSF10D TNFRSF11A TNFRSF11B TNFRSF12A TNFRSF13B TNFRSF13C TNFRSF14 TNFRSF17 TNFRSF18 TNFRSF19 TNFRSF1A TNFRSF1B TNFRSF21 TNFRSF25 TNFRSF4 TNFRSF6B TNFRSF8 TNFRSF9 TNFSF10 TNFSF11 TNFSF12 TNFSF12-TNFSF13 TNFSF13 TNFSF13B TNFSF14 TNFSF15 TNFSF18 TNFSF4 TNFSF8 TNFSF9 TPO XCL1 XCL2

Column: mmc1.xlsx-Table_S5-Cancer-testis_antigen_genes; mmc3.xlsx-CTA-Cancer-testis_antigen_genes
Genes (214): ACRBP ACTL8 ADAM2 ADAM29 AKAP3 AKAP4 ANKRD45 ARMC3 ARX ATAD2 BAGE BLTP2 BRDT CABYR CAGE1 CALR3 CBLL2 CCDC110 CCDC33 CCDC62 CCDC83 CCNA1 CEP290 CEP55 CIMAP1A CNOT9 COX6B2 CPXCR1 CRISP2 CSAG1 CSAG2 CT45A1 CT45A2 CT45A3 CT45A5 CT45A6 CT47A1 CT47A10 CT47A11 CT47A2 CT47A6 CT47A7 CT47A9 CT47B1 CT55 CT83 CTAG1B CTAG2 CTAGE1 CTCFL CTNNA2 DCAF12 DDX43 DDX53 DKKL1 DMRT1 DNAJB8 DPPA2 ELOVL4 EPPIN FAM133A FANCA FATE1 FBXO39 FMR1NB FTHL17 GAGE1 GAGE12D GAGE12F GAGE12J GAGE13 GAGE2A GAGE4 GAGE8 GPAT2 GPATCH2 HEMGN HORMAD1 HORMAD2 HSPB9 IGSF11 IHO1 IL13RA2 IMP3 KDM5B KIF20B KIF2C KNL1 LDHC LEMD1 LIPI LUZP4 LY6K LYPD6B MAEL MAGEA1 MAGEA10 MAGEA11 MAGEA12 MAGEA2 MAGEA3 MAGEA4 MAGEA6 MAGEA8 MAGEA9B MAGEB1 MAGEB2 MAGEB3 MAGEB4 MAGEB6 MAGEC1 MAGEC2 MAGEC3 MIA2 MORC1 NLRP4 NOL4 NR6A1 NUF2 NXF2 NXF2B ODF1 ODF2 ODF4 OIP5 OTOA PAGE1 PAGE2 PAGE2B PAGE3 PAGE4 PAGE5 PASD1 PBK PIWIL1 PIWIL2 PLAC1 POTEA POTEB POTEC POTED POTEE POTEG POTEH PRAME PRM1 PRM2 PRSS50 PRSS54 PRSS55 PTPN20 RBM46 REC114 RGS22 RNF17 ROPN1 SAGE1 SEMG1 SLCO6A1 SPA17 SPACA3 SPAG1 SPAG17 SPAG4 SPAG6 SPAG8 SPAG9 SPANXA2 SPANXB1 SPANXC SPANXN1 SPANXN2 SPANXN3 SPANXN4 SPANXN5 SPATA19 SPEF2 SPMAP2 SPO11 SSX1 SSX2 SSX3 SSX4 SSX5 SSX7 SYCE1 SYCP1 TAF7L TDRD1 TDRD6 TEKT5 TENT5D TEX101 TEX14 TEX15 TFDP3 TMEFF1 TMEFF2 TMEM108 TMPRSS12 TPPP2 TPTE TSGA10 TSPY1 TSPY2 TSPY3 TSSK6 TTK TULP2 XAGE1B XAGE2 XAGE3 XAGE5 ZNF165

Column: mmc1.xlsx-Table_S5-Unnamed_5; mmc3.xlsx-CTA-Unnamed_5
Genes (191): ACRBP ACTL8 ADAM2 ADAM29 AKAP3 AKAP4 ANKRD45 ARMC3 ARX ATAD2 BAGE BLTP2 BRDT CABYR CAGE1 CALR3 CBLL2 CCDC110 CCDC33 CCDC62 CCDC83 CCNA1 CEP290 CEP55 CIMAP1A CNOT9 COX6B2 CPXCR1 CRISP2 CT45A1 CT45A2 CT45A3 CT45A5 CT45A6 CT47A1 CT47A10 CT47A11 CT47A2 CT47A6 CT47A7 CT47A9 CT55 CT83 CTAG1B CTAG2 CTAGE1 CTCFL CTNNA2 DCAF12 DDX43 DDX53 DKKL1 DMRT1 DNAJB8 DPPA2 ELOVL4 EPPIN FAM133A FANCA FATE1 FBXO39 FMR1NB FTHL17 GAGE1 GAGE12D GAGE12F GAGE12J GAGE13 GAGE2A GAGE4 GAGE8 GPAT2 GPATCH2 HEMGN HORMAD1 HORMAD2 HSPB9 IGSF11 IHO1 IL13RA2 IMP3 KDM5B KIF20B KIF2C KNL1 LDHC LEMD1 LIPI LUZP4 LY6K LYPD6B MAEL MAGEA1 MAGEA10 MAGEA11 MAGEA12 MAGEA2 MAGEA3 MAGEA4 MAGEA6 MAGEA8 MAGEA9B MAGEB1 MAGEB2 MAGEB3 MAGEB4 MAGEB6 MAGEC1 MAGEC2 MAGEC3 MIA2 MORC1 NLRP4 NOL4 NR6A1 NUF2 NXF2 NXF2B ODF1 ODF2 ODF4 OIP5 OTOA PAGE1 PAGE4 PAGE5 PASD1 PBK PIWIL1 PIWIL2 PLAC1 PRAME PRM1 PRM2 PRSS50 PRSS54 PRSS55 RBM46 REC114 RGS22 RNF17 ROPN1 SAGE1 SEMG1 SLCO6A1 SPA17 SPACA3 SPAG1 SPAG17 SPAG4 SPAG6 SPAG8 SPAG9 SPANXA2 SPANXC SPATA19 SPEF2 SPMAP2 SPO11 SSX1 SSX2 SSX3 SSX4 SSX5 SSX7 SYCE1 SYCP1 TAF7L TDRD1 TDRD6 TEKT5 TENT5D TEX101 TEX14 TEX15 TFDP3 TMEFF1 TMEFF2 TMEM108 TMPRSS12 TPPP2 TPTE TSGA10 TSPY1 TSPY3 TSSK6 TTK TULP2 XAGE2 XAGE3 ZNF165

Column: mmc1.xlsx-Table_S5-Unnamed_10
Genes (187): ACRBP ACTL8 ADAM2 ADAM29 AKAP3 AKAP4 ANKRD45 ARMC3 ATAD2 BAGE BLTP2 BRDT CABYR CAGE1 CALR3 CBLL2 CCDC110 CCDC33 CCDC62 CCDC83 CCNA1 CEP290 CEP55 CIMAP1A CNOT9 COX6B2 CPXCR1 CRISP2 CT45A1 CT45A2 CT45A3 CT45A5 CT45A6 CT47A1 CT47A10 CT47A2 CT47A6 CT47A7 CT47A9 CT55 CT83 CTAG1B CTAG2 CTAGE1 CTCFL CTNNA2 DCAF12 DDX43 DDX53 DKKL1 DMRT1 DNAJB8 DPPA2 ELOVL4 EPPIN FAM133A FANCA FATE1 FBXO39 FMR1NB FTHL17 GAGE1 GAGE12D GAGE12J GAGE13 GAGE2A GAGE4 GAGE8 GPAT2 GPATCH2 HEMGN HORMAD1 HORMAD2 HSPB9 IGSF11 IHO1 IL13RA2 IMP3 KDM5B KIF20B KIF2C KNL1 LDHC LEMD1 LIPI LUZP4 LY6K LYPD6B MAEL MAGEA1 MAGEA10 MAGEA11 MAGEA12 MAGEA2 MAGEA3 MAGEA4 MAGEA6 MAGEA8 MAGEA9B MAGEB1 MAGEB2 MAGEB3 MAGEB4 MAGEB6 MAGEC1 MAGEC2 MAGEC3 MIA2 MORC1 NLRP4 NOL4 NR6A1 NUF2 NXF2 NXF2B ODF1 ODF2 ODF4 OIP5 OTOA PAGE1 PAGE4 PAGE5 PASD1 PBK PIWIL1 PIWIL2 PLAC1 PRAME PRM1 PRM2 PRSS50 PRSS54 PRSS55 RBM46 REC114 RGS22 RNF17 ROPN1 SAGE1 SLCO6A1 SPA17 SPACA3 SPAG1 SPAG17 SPAG4 SPAG6 SPAG8 SPAG9 SPANXA2 SPANXC SPATA19 SPEF2 SPMAP2 SPO11 SSX1 SSX2 SSX3 SSX4 SSX5 SSX7 SYCE1 SYCP1 TAF7L TDRD1 TDRD6 TEKT5 TENT5D TEX101 TEX14 TEX15 TFDP3 TMEFF1 TMEFF2 TMEM108 TMPRSS12 TPPP2 TPTE TSGA10 TSPY1 TSPY3 TSSK6 TTK TULP2 XAGE2 XAGE3 ZNF165

Column: mmc1.xlsx-Table_S6-HLA_genes; mmc3.xlsx-HLA-HLA_genes
Genes (20): HFE HLA-A HLA-B HLA-C HLA-DMA HLA-DMB HLA-DOA HLA-DOB HLA-DPA1 HLA-DPB1 HLA-DQA1 HLA-DQA2 HLA-DQB1 HLA-DQB2 HLA-DRA HLA-DRB1 HLA-DRB5 HLA-E HLA-F HLA-G

Column: mmc1.xlsx-Table_S6-Unnamed_5; mmc1.xlsx-Table_S6-Unnamed_10; mmc3.xlsx-HLA-Unnamed_5
Genes (19): HLA-A HLA-B HLA-C HLA-DMA HLA-DMB HLA-DOA HLA-DOB HLA-DPA1 HLA-DPB1 HLA-DQA1 HLA-DQA2 HLA-DQB1 HLA-DQB2 HLA-DRA HLA-DRB1 HLA-DRB5 HLA-E HLA-F HLA-G

Column: mmc1.xlsx-Table_S7-Pro-inflammatory_genes; mmc1.xlsx-Table_S7-Unnamed_5; mmc1.xlsx-Table_S7-Unnamed_10; mmc3.xlsx-Pro-inflammatory-Pro-inflammatory_genes; mmc3.xlsx-Pro-inflammatory-Unnamed_5
Genes (15): CCL5 CD19 CD8B CXCL10 CXCL13 CXCL9 GNLY GZMB IFNG IL12A IL12B IRF1 PRF1 STAT1 TBX21

Column: mmc1.xlsx-Table_S8-Parainflammation_genes; mmc1.xlsx-Table_S8-Unnamed_5; mmc1.xlsx-Table_S8-Unnamed_10; mmc3.xlsx-PI-Parainflammation_genes; mmc3.xlsx-PI-Unnamed_5
Genes (40): AIM2 ANXA1 BLNK BST2 CCND1 CD14 CD276 CD44 CXCL10 CXCL9 HMOX1 ICAM1 IFIT1 IFIT2 IFIT3 IFITM3 IL1RN IL33 ISG15 ITGA2 LGMN MMP7 MX1 MX2 NOX1 OAS1 OAS2 OAS3 PLA2G2A PLA2G2D PLAT PLAUR PPARG PTGES REL RETNLB SCARB1 TIRAP TLR2 TNFRSF12A

Column: mmc3.xlsx-TILs-Unnamed_5
Caption: enrichment levels in TP53-mutated MSS GCs than in TP53-wildtype MSS GCs in both datasets (**Supplementary Table S11**)  Table S11Comparisons of expression levels of immune genes and gene-sets between TP53-mutated and TP53-wildtyped GCs within the MSS GC subtype
Genes (118): ACAP1 ARHGAP15 ARHGAP25 ARHGAP30 ARHGAP9 CCL5 CCR2 CCR7 CD2 CD247 CD27 CD28 CD38 CD3D CD3E CD3G CD40 CD48 CD52 CD53 CD6 CD79A CD86 CD8A CFH CFHR1 CLEC2D CORO1A CSF2RB CST7 CYBB DOCK11 DOCK2 DOK2 EVI2B F5 FCRL3 FCRL5 FYB1 GIMAP4 GIMAP5 GIMAP6 GIMAP7 GLYR1 GPR171 GPR18 GPSM3 GZMK HCLS1 HCST ICOS IFFO1 IKZF1 IL10RA IL16 IL2RB IL2RG IL7R INPP5D IRF4 ITGA4 ITK ITM2C KLHL6 KLRD1 KLRK1 LAT LAX1 LCK LCP2 LILRB1 LPXN LY9 MAL MFNG MPEG1 MS4A1 MS4A6A MZB1 NCF4 NCKAP1L NLRC3 P2RY8 PAG1 PARVG PAX5 PIK3CD PLAC8 PLEK PRKCB PRKCQ PTPRC PTPRCAP PVRIG RIPOR2 SASH3 SELL SELPLG SH2D1A SIRPG SIT1 SLAMF1 SLAMF6 SPNS1 STAT4 STK10 TARP TBC1D10C TBX21 TCL1A THEMIS2 TIGIT TNFRSF4 TRAF3IP3 TRAT1 VAMP5 XCL1 XCL2

Column: mmc3.xlsx-Treg-Treg_genes; mmc3.xlsx-Treg-Unnamed_5
Genes (70): ACP5 ACSL4 ADAT2 ADPRH AHCYL1 ANKRD10 BATF BCL2L1 CADM1 CASP1 CCR8 CD177 CD274 CHRNA6 CHST2 CHST7 CSF1 CSF2RB CTLA4 CTSC ENTPD1 ERI1 ETV7 FKBP1A GCNT1 GRSF1 HS3ST3B1 HSDL2 HTATIP2 ICOS IKZF2 IL12RB2 IL1R1 IL1R2 IL21R JAK1 KSR1 LAPTM4B LAX1 LAYN LEPROT LIMA1 LTA LY75 MAGEH1 NAB1 NDFIP2 NETO2 NFAT5 NFE2L3 NPTN PTPRJ RNF145 RRAGB SLC35F2 SOCS2 SSH1 SSTR3 TFRC THADA TIGIT TMEM184C TMPRSS6 TMT1A TNFRSF18 TNFRSF4 TRAF3 VDR ZBTB38 ZNF282

Column: mmc3.xlsx-Immune_checkpoint-Immune_checkpoint_genes; mmc3.xlsx-Immune_checkpoint-Unnamed_5
Genes (47): ADORA2A BTLA BTNL2 CD160 CD200 CD200R1 CD244 CD27 CD274 CD276 CD28 CD40 CD40LG CD44 CD48 CD70 CD80 CD86 CTLA4 HAVCR2 HHLA2 ICOS ICOSLG IDO1 IDO2 KIR3DL1 LAG3 LAIR1 LGALS9 NRP1 PDCD1 PDCD1LG2 TIGIT TMIGD2 TNFRSF14 TNFRSF18 TNFRSF25 TNFRSF4 TNFRSF8 TNFRSF9 TNFSF14 TNFSF15 TNFSF18 TNFSF4 TNFSF9 VSIR VTCN1

Column: mmc2.docx-0-Immune_gene
Caption: Table S9. Comparisons of expression levels of immune genes between TP53-mutated and TP53-wildtype GCs, and their associations with survival prognosis in GCTable S10. Comparisons of ssGSEA scores of immune gene-sets between TP53-mutated and TP53-wildtype GCs, and their associations with survival prognosis in GC
Genes (40): CCL2 CCR1 CCR4 CCR7 CD247 CD27 CD274 CD276 CD28 CD40 CD47 CD79A CD8A CD96 CTLA4 CYBB DOCK11 FOXP3 GZMA GZMB HFE HLA-B HLA-E HLA-F HLA-G IDO1 IDO2 IL10 IL11 IL15 IRF1 LAG3 PDCD1 PDCD1LG2 PRF1 SELL STAT1 STAT4 TIGIT VTCN1
